Paper: PMC4232348
Gene lists read by software from the paper's tables and supplementary files (Rummagene). Names were converted to human gene symbols, whatever the organism studied; row order is not kept.

Column: mmc4.xlsx-S3A_-_Total_spectral_counts-Unnamed_3; mmc4.xlsx-S3B_-_S_scores-Unnamed_3
Caption: other Rabs, we used the results from both data sets in our analysis (see **Table S3**)  Table S3. Merged Mass Spectrometric Analysis from Both Data Sets, Related to Figures 2, 4, 5, 6, 7, and 8Proteins identified as associating with at least one Rab in either data set. The spectral counts are in Sheet S3A, and the S scores are in Sheet S3B (see tabs at the bottom of the sheet). For each protein, the gene number, gene symbol, human orthologs, and molecular weight are stated
Genes (740): AASS, ABCC4, ABCE1, ABCF2, ACAD9, ACADM, ACIN1, ACLY, ACO2, ACOT13, ACSF2, ACTR8, ADPGK, ADRM1, AFG2A, AFG3L2, AGL, AHCTF1, AHCY, AKAP12, AKTIP, ALDH6A1, ALDH7A1, ALYREF, ANAPC1, ANK1, ANKFY1, AP2M1, APEX1, APMAP, APOB, AQR, ARCN1, ARF6, ARID2, ASCC3, ASPSCR1, ATG14, ATG5, ATM, ATP5F1A, ATP5F1B, ATP6V1A, ATP6V1H, BAG6, BANF1, BAP1, BAZ1A, BECN1, BIRC6, BLM, BLTP2, BLZF1, BMS1, BRAP, BRIX1, BTAF1, C19orf25, C1GALT1, C1QBP, C2CD2, C2CD5, CAPZB, CAT, CCDC186, CCT2, CCT3, CCT4, CCT5, CCT7, CCT8, CD109, CDC23, CDC5L, CDK5RAP2, CEBPZ, CENPE, CERK, CHAF1A, CHDH, CHTF18, CIP2A, CIT, CIZ1, CKAP5, CLEC16A, CLINT1, CLPTM1, CLPTM1L, CNOT1, CNOT10, COG1, COG2, COG3, COG4, COG5, COG6, COG8, COPA, COPB1, COPB2, COPS3, CORO7, CPSF1, CPSF2, CPT2, CTR9, CTSF, CUL1, CUL2, D2HGDH, DARS1, DARS2, DAZAP1, DCAF1, DCAF11, DCTN1, DDB1, DDOST, DDX10, DDX18, DDX23, DDX24, DDX27, DDX28, DDX31, DDX46, DDX47, DDX49, DDX51, DDX52, DDX54, DDX55, DDX6, DEF8, DHTKD1, DHX15, DHX16, DHX37, DHX57, DHX8, DHX9, DICER1, DIMT1, DIS3, DIS3L2, DKC1, DLAT, DLD, DLST, DNA2, DNAH2, DNAJC13, DNAJC3, DNAJC9, DNM1L, DPYD, DRC1, DYNC1H1, EBNA1BP2, ECH1, ECHS1, ECPAS, EDC4, EDEM2, EDEM3, EEF1B2, EEF1D, EEF1E1, EEF1G, EEF2, EFTUD2, EIF2B5, EIF2S1, EIF3A, EIF3B, EIF3D, EIF3E, EIF3F, EIF3G, EIF3H, EIF3I, EIF3K, EIF3L, EIF3M, EIF4G2, EIF5, EIF5B, EIPR1, ELP1, ELP2, ELP3, EMC1, EPG5, EPHX1, EPRS1, ERAL1, ERCC2, ERCC4, ERP44, ETFA, EXD1, EXOC1, EXOC2, EXOC4, EXOC5, EXOC7, EXOC8, EXOSC10, F8A3, FAAH2, FAM91A1, FANCD2, FANCI, FAR1, FASN, FASTKD5, FBL, FDPS, FERRY3, FIS1, FKBP8, FLII, FNTA, FOXRED1, FTH1, FTSJ3, GALNT7, GAPVD1, GBF1, GCC1, GCC2, GCN1, GEMIN5, GFM1, GLG1, GLO1, GLYR1, GMPPB, GMPS, GNL1, GNL2, GOLGA1, GOLGA2, GOLGA4, GORAB, GPATCH1, GPD2, GPHN, GPI, GRWD1, GTF2H4, GTF3C1, GTPBP4, GUF1, GULP1, HADHA, HADHB, HDLBP, HEATR1, HEATR3, HECA, HECTD1, HPS3, HPS5, HSD17B10, HSP90B1, HSPA5, HSPA9, HSPD1, HSPG2, HTT, HUWE1, HYOU1, IARS1, IARS2, IDH1, IDH3A, IMMT, IMP4, INO80, INPP5F, INTS1, INTS2, INTS3, INTS4, INTS5, INTS7, INTS8, IPO4, IPO9, ISYNA1, IWS1, KANSL2, KANSL3, KARS1, KIF11, KIF23, KIFC1, KLHDC4, KLHL18, KNTC1, KPNB1, L2HGDH, LARS1, LAS1L, LIG1, LIG3, LIG4, LIN9, LIPE, LONP1, LRP2, LRPPRC, LTN1, LYST, MAD1L1, MALSU1, MANBA, MAP2K4, MAP3K4, MCCC2, MCM2, MCM3, MCM3AP, MCM4, MCM5, MCM6, MCM7, MED1, MED14, MED16, MED17, MED23, MED24, MED4, MEMO1, METTL17, METTL26, MIOS, MMS19, MOCS3, MON2, MPHOSPH10, MRPL38, MRPS22, MRPS30, MSANTD3, MSH2, MSH6, MTHFSD, MTMR14, MTOR, MTREX, MUC16, MUC17, MYBBP1A, NAA35, NADSYN1, NAPRT, NARS1, NAT10, NCAPD2, NCAPG, NCBP1, NCLN, NDUFS1, NEMF, NF2, NFS1, NIPBL, NISCH, NMD3, NOC2L, NOC3L, NOC4L, NOL11, NOL6, NOL9, NOP2, NOP56, NOP58, NPEPL1, NPEPPS, NRDC, NRDE2, NSF, NSUN2, NUCLEOLIN, NUDC, NUP107, NUP133, NUP155, NUP160, NUP188, NUP205, NUP214, NUP85, NUP88, NUP93, NUP98, NVL, NXF1, OGT, OPA1, ORC3, OSBPL11, OSBPL9, OSGEP, PA2G4, PAICS, PAN2, PARP1, PARS2, PBRM1, PC, PDCD11, PDCD4, PDHB, PDIA5, PDIA6, PDPR, PDXDC1, PELP1, PES1, PGAM5, PGBD4, PGM3, PHF10, PHF12, PHF14, PI4KA, PIK3C3, PIK3R4, PITRM1, PLA2G6, PLEKHF2, PLEKHM2, PNKP, POGLUT1, POLA1, POLD1, POLDIP2, POLE, POLG, POLR1A, POLR1B, POLR2B, POLR3A, POLR3B, POR, PPAT, PPME1, PPP1R21, PRDX3, PRDX4, PREB, PRIM2, PRKCSH, PRODH, PRP4K, PRPF19, PRPF39, PRPF6, PRPF8, PRSS16, PSMA1, PSMA2, PSMA3, PSMA4, PSMA5, PSMA6, PSMB1, PSMB2, PSMB4, PSMC1, PSMC2, PSMC3, PSMC4, PSMC5, PSMC6, PSMD1, PSMD11, PSMD12, PSMD13, PSMD14, PSMD2, PSMD3, PSMD4, PSMD5, PSMD6, PSMD7, PSMD8, PSMD9, PTCD3, PUF60, PUM3, PWP2, RAB3GAP1, RAB3GAP2, RABIF, RACK1, RAD50, RALGAPB, RAN, RANGAP1, RAP1GDS1, RAPGEF1, RARS1, RB1CC1, RBBP6, RBM19, RBM25, RBM34, RBSN, REG1A, REV3L, RFC1, RGN, RIF1, RINT1, RIOX2, RMC1, RNF41, ROGDI, RPA1, RPA3, RPF2, RPIA, RPL11, RPL12, RPL15, RPL23A, RPL27, RPL30, RPL4, RPL5, RPL7A, RPL8, RPL9, RPLP0, RPN1, RPN2, RPS14, RPS15A, RPS16, RPS20, RPS23, RPS27A, RPS3, RPS3A, RPS6, RPS7, RPS8, RPSA, RPTOR, RRM1, RRP12, RRP9, RRS1, RSL1D1, RTCB, RTTN, RUVBL1, RUVBL2, SACM1L, SCFD1, SCP2, SCYL1, SDHA, SEC13, SEC63, SERHL2, SF1, SF3B1, SF3B3, SGPL1, SGSM3, SKIC3, SKP1, SLC25A3, SMARCAD1, SMARCB1, SMC2, SMC3, SMC4, SMC5, SMG1, SMG5, SMTNL1, SMU1, SND1, SNRNP200, SNRPD2, SNRPD3, SNX25, SNX29, SPART, SPATA20, SPEN, SPG11, SPOUT1, SPTBN5, SPTLC1, SQOR, SRBD1, SRP54, SRP68, SRP72, SRPRA, SRRM2, SRRT, SRSF2, SSB, SSBP1, SSRP1, STIP1, STX18, SUB1, SUCLA2, SUCLG1, SUCLG2, SUCO, SUPT16H, SUPT5H, SUPT6H, SYMPK, SYNE1, TAF1B, TAF2, TARBP1, TBC1D16, TBC1D5, TBCD, TBCK, TCF20, TCP1, TDRKH, TECPR1, TFAM, TFIP11, THADA, THOC1, THOC2, THOC5, TMEM214, TMEM33, TNPO3, TOMM70, TOP3A, TPP2, TPR, TRABD, TRAP1, TRAPPC1, TRAPPC10, TRAPPC11, TRAPPC2, TRAPPC2L, TRAPPC4, TRAPPC5, TRAPPC8, TRAPPC9, TRIP11, TRMT44, TRRAP, TSR1, TTLL4, TUBGCP2, TUBGCP3, TUFM, U2AF2, UBA2, UBA5, UBA52, UBE4B, UBR4, UBR5, UBXN4, UCHL5, UCKL1, UFL1, UGP2, UPF1, UPF2, UPRT, URB1, USO1, USP34, USP7, UTP20, UTP25, UTP4, UTP6, UVRAG, VAC14, VCP, VIRMA, VPS11, VPS13B, VPS13D, VPS16, VPS18, VPS29, VPS33A, VPS35, VPS39, VPS41, VPS45, VPS50, VPS51, VPS52, VPS53, VPS54, VPS8, VWA8, WARS1, WDR12, WDR26, WDR36, WDR43, WDR44, WDR48, WDR75, WDR81, WIZ, XPC, XPO1, XRCC1, XRCC5, XRCC6, XRN1, XRN2, YTHDC1, ZBED1, ZC3H13, ZFYVE26, ZNF598, ZW10, ZWILCH
